Paper: PMC3610285
Source: Rummagene, which extracts columns of genes from supplementary tables. Genes are given as human symbols even where the study used another organism, and not in the table's order.

Column: 1752-0509-7-14-S2.xls-mRNA_lists-F1
Caption: significantly represented biological categories related to HSG ovarian cancer (HSG Ov-Ca), see Additional file **2**  Additional file 2Key molecules and functional annotations for the factors in M 13 resulted from TCGA datasets. This.xls file has four sheets. The first one, named mRNA lists, listed the mRNAs identified for the factors (from F 1 to F 13) in M 13 using the FA based integrated method (joint analysis), each column includes the key mRNAs for one factor. The second sheet, named miRNA lists is to list the miRNAs for each factor. The third sheet, named FuncAnnos of mRNAs, are the functional analysis results of mRNAs, where the mRNAs of each factor are annotated using DAVID annotation tool to identify the significantly enriched terms. The last sheet, named FuncAnnos of mRNAs&miRNAs, are the functional annotations of the integration of mRNAs and miRNAs for F 7 and F 8, where mRNAs and miRNA targets predicted using TargetScan are merged for DAVID functional analysis  Click here for file
Genes (85): NNMT, RSAD2, TSPAN7, TMEM100, AHNAK2, IFI44, ISG15, LAMP3, OAS3, RARRES1, LGSN, MS4A4A, BMP7, NPY, CXCL10, ZBED2, ID4, CD69, CXCL11, PTPRC, CD163, TNFSF10, IGF2, CD53, LHX1, MYT1, SOX11, FXYD1, VTCN1, DACH1, APOA1, PCDHB6, KCNMB2, HLA-DPB1, HERC5, PSMB9, EYA4, TTYH1, IDO1, UBD, OAS2, PIGR, CFH, CRTAC1, HMGA2, C1QA, RGS1, SPRY2, ADAMDEC1, PODXL, OAS1, ALOX5AP, TRIM22, CLDN6, IFI6, LGR5, S100A9, ZFPM2, S100A8, SPRY1, SNRPN, CYBB, TNNT2, SERPINI2, CD200, POSTN, TGFB2, SOSTDC1, GPNMB, WNT7A, CXCL9, RTP4, PNOC, EVI2B, ERBB4, MS4A6A, IFI44L, CLDN16, LYZ, EMX2, CCND1, VSIG4, IFIT1, PCP4, MFGE8

Column: 1752-0509-7-14-S2.xls-mRNA_lists-F2
Genes (61): CRYAB, CRTAC1, CTSK, LUM, MMP2, PCP4, ASPN, TPBG, COL5A1, POSTN, SCG5, PON3, ANXA13, GREM1, KRT23, COL10A1, BCAT1, PAEP, LRRC15, MMD, PITX2, SPRY2, EDIL3, MMP10, FAP, COL1A1, TWIST1, INHBA, EGLN3, EPYC, MMP1, VCAN, HEY2, MMP11, CXCL14, TDO2, COLEC12, APOA1, KCNMB2, TKTL1, TMEM100, GLDC, SERPINA5, MMP13, TSPAN8, COLEC11, SPRY4, IMPG2, MMP12, THBS2, NOX4, CCL11, GRP, SERPINF1, VCAM1, GUCY1A1, SNAI2, CDH11, COL6A3, COL5A2, COL11A1

Column: 1752-0509-7-14-S2.xls-mRNA_lists-F3
Genes (100): TMEM100, NETO2, C3, PDZK1IP1, KLK7, FOXL2, CLU, GLI1, GBP2, HLA-DPA1, HLA-DRA, HMGA2, MEST, CLXN, GAS6, CFB, AHNAK2, IGF2BP3, CD74, GLDC, UCHL1, ST6GALNAC5, CP, ZNF750, MMP10, HLA-DMA, PTGS1, SULF1, ALOX5AP, BHLHE41, ITM2C, ID1, HOXB8, CLDN16, PNOC, KCNMB2, SPON1, LGI2, NPR1, ZBED2, TCF7L1, FST, LHX1, FXYD6, BAMBI, MUC16, BEX1, CSRP2, ZFPM2, INA, MMP7, CAMK2N1, THBS4, CX3CR1, CCNA1, MLC1, TMPRSS3, NNMT, ANXA13, MSX1, STAR, RIPPLY3, EHF, AQP9, TMEM255A, TGM1, SOX11, SLC34A2, PITX2, BBOX1, TFF3, CASP1, PLSCR4, COCH, COLEC11, GATA6, RGS1, DOK5, OXTR, SFRP1, KLK5, TOP2A, PLAC1, MSLN, IGF2, HLA-DPB1, HOXB6, FBN2, CYP4B1, FZD2, IL18, GPC3, AGR2, DMRT1, SIX1, EDN3, DLX6, FOLR1, ACSL5, CRYAB

Column: 1752-0509-7-14-S2.xls-mRNA_lists-F4
Genes (96): LRRC15, PNOC, CRISPLD2, HEPH, MMP2, MFAP5, ITGBL1, CA8, TNFAIP6, NT5E, ELAPOR1, VCAM1, SCG2, GRP, COLEC12, SERPINF1, TIMP3, PIGR, FMO1, LUM, VCAN, COMP, CXCL12, UPK1B, INHBA, ADAM12, MAOB, ACTG2, EDIL3, POSTN, TMEM158, KHDRBS3, CCL11, STAR, COL1A2, MAL, PLAC1, GUCY1A1, WNT7A, MMP1, COPZ2, COLEC11, ASPN, FN1, TAGLN, MMP11, ACTA2, COL6A3, THBS2, DMBT1, ANXA13, MYBPH, NOX4, FAP, THBS1, CXCL14, LOX, SNAI2, COL5A2, PITX2, PLPPR4, F2R, SFRP4, C1QTNF3, COL10A1, GREM1, CLDN16, EPYC, KREMEN2, TDO2, AEBP1, CTSK, FBN1, COL3A1, GLT8D2, SPARC, KCNMB2, F13A1, DCN, SULF1, CDH11, TSPAN8, SRPX, CDH6, PLAU, VAV3, MEOX1, NTS, COL5A1, S100A2, MMP13, COL1A1, NPY, HOXA4, NID2, COL11A1

Column: 1752-0509-7-14-S2.xls-mRNA_lists-F5
Genes (107): HP, OPLAH, NME5, IGF2, FOXJ1, TPPP3, SCGB1D2, HOXA5, GPC4, MFAP4, COL11A1, THBS2, THSD4, CYP4B1, GUCY1B1, EYA2, LPAR3, KLK11, KRT23, FOXL2, POU2F3, EFEMP1, ARHGAP26, DOK5, PI3, CLXN, CYB5R2, FABP6, RARRES2, MFAP2, DEFB1, C7, BMP4, GRIA2, CHODL, IRX5, COLEC11, MPPED2, SIX1, HOXA4, FN1, SCGB2A2, OXTR, MOXD1, ASPN, DNAI7, COMP, TRPS1, NR4A2, MEOX1, CCNA1, MMP12, ASRGL1, MUC16, STAR, GSTM3, PLAU, PCP4, KLK8, IGF2BP3, ELAPOR1, SCGB2A1, CYC1, SOX11, OVGP1, SPON1, EPYC, HPR, RARRES1, CFAP45, TEKT2, EHF, S100A14, FAP, SORL1, CXCL14, ANXA13, GPC5, SYBU, MYB, VTCN1, ACKR3, ERBB4, SERPINF1, RIBC2, GPR37, CHL1, PTGDS, TCF21, CLDN16, VCAN, TMEM45A, DNAAF11, EYA4, HOXD1, SCG5, CLGN, DEPTOR, ST6GALNAC5, LMO3, BEX1, FLRT3, POSTN, H1-2, DRC9, NCALD, XK

Column: 1752-0509-7-14-S2.xls-mRNA_lists-F6
Genes (79): EPHA4, TSPAN1, CD74, PEG10, SERPINA1, HOXB6, OXTR, ZFPM2, SOX11, ADGRL2, TFF3, ECT2, PLAT, STXBP6, DCN, ANXA13, HPR, PRR15L, CDKN2C, PBK, COL1A1, KCNJ16, PCP4, FLRT3, NNMT, CDH18, DPYSL3, LGR5, BBOX1, TOP2A, KIF15, CCNE1, HTR3A, CYP3A5, NEFH, TMEM100, VAV3, CDKN2A, IGF2BP2, ST6GALNAC5, EGR1, IRX5, COCH, AEBP1, CCND1, HLA-DPB1, DEPDC1, UBD, PRSS1, FRZB, VTCN1, MAL, NECTIN3, EYA4, LMO3, COL5A2, CLGN, PAEP, PTN, VCAM1, PELI2, HLA-DPA1, CDH11, SFRP4, GPSM2, DLGAP5, GLDC, COL11A1, PTGIS, THBS2, ERBB4, SERPINF1, S100A2, COL6A3, GGH, COMP, CNN2, DMRT1, BNC1

Column: 1752-0509-7-14-S2.xls-mRNA_lists-F7
Genes (128): HOXD1, TMEFF1, GYPB, PDZK1IP1, TNFAIP2, MAL, NTF3, NNMT, S100A8, HOXA5, PHF10, IGF2, SOX11, HOXB5, TRIM29, ADGRG2, KRT15, KRT4, CFTR, RARRES1, S100A9, SERPINI2, EGFL6, PAM, TFAP2C, ITGB4, HSD17B11, PI3, LPAR3, DEFB1, S100A6, BNC1, IFI44, RUNX3, PIGR, SFN, NEFM, FBXO21, HOXA4, HSPB3, MAD2L1, AHNAK2, NAT8, GPER1, IFI6, PRDM13, BCAT1, SH3TC2, KRT6A, ALK, KCNMB4, CRYAB, ANPEP, S100A14, TSPAN7, HMGA2, POU3F2, ZFR2, GPC4, FUT8, CHN1, KCNMB2, RAB25, PTGER2, CFI, CCNA1, NDRG1, PITX2, BAG2, SLC6A15, MUC4, IMPG2, DDIT4, ONECUT1, SLC45A2, ID4, MS4A3, LGSN, VGLL1, PLAT, LEF1, CHL1, NTS, CSRP2, CELA3A, SCGB2A2, ZFPM2, GJA1, STON1, CPE, VTCN1, HOXB6, FYN, KRT7, ZBTB16, IRX5, UCHL1, GPX3, FOLR3, SST, SCG5, PCP4, H1-2, S100A2, VAV3, CXCR4, SERPINA1, TMEM45A, LCN2, SLC27A6, HOXB8, B3GNT3, KCNJ8, HOXA3, FHL1, CDH2, CXCL11, RSAD2, NSG1, KRT5, PTBP2, PLA2G4A, IFI44L, TMPRSS4, MYBPH, DHRS3, KIF1A, TENM4

Column: 1752-0509-7-14-S2.xls-mRNA_lists-F8
Genes (108): C7, MAOB, IFNG, CXCL11, TCEAL2, COLEC11, PRUNE2, CCL18, GATA6, FLRT2, PCP4, SERPINA5, TAP1, CCL5, BEX1, TCF21, AIM2, FOS, MMP1, CLGN, DUSP1, PTN, ADAMDEC1, LTBP1, RARRES1, HTRA1, AR, ADGRG2, ZFP36, SCG5, SOX11, GZMH, ADRA2A, MMP9, GZMB, CXCL9, CD247, TSPAN8, IL2RG, KLK5, ATF3, LYZ, AQP9, PROM1, LTB, GFI1, CFH, BCAT1, KCNJ16, EGR2, NEFH, STAR, EGR3, EGR1, SLAMF7, MMP13, GZMK, FABP6, MMP10, TMEM100, RGS2, ANXA13, PRDM13, ALDH1A1, FGF9, CYBRD1, PLAAT3, PLS3, CCN1, CXCL10, INHBB, PALMD, PROS1, CD2, PLSCR4, KIF5C, TDO2, FOSB, CDH18, SIT1, COL9A1, PID1, FOXL2, NOX4, PITX2, CPZ, HBB, CXCL13, BAMBI, POU2AF1, SEMA3C, FCGBP, MMP12, PRAME, CCNA2, CX3CR1, FHL2, NSG1, UBD, POSTN, CRTAC1, GSTM3, OGN, SYNPO, PEG3, BNC2, SFRP1, CD38

Column: 1752-0509-7-14-S2.xls-mRNA_lists-F9
Genes (111): IFIT1, BBOX1, LAMA3, CKB, EDN2, GMPR, ETV5, ISG15, TCF15, S100A2, PAEP, EPYC, HP, MYBL2, CEP55, SERPINE1, PTPN13, MAGEA4, CLN5, DPYD, AGR2, PCTP, PRDM13, CLXN, HPR, TKTL1, IGFBP2, NCALD, CCNA1, SCEL, ASPN, COMP, CRTAC1, H1-5, COL1A1, SERPINE2, RAB25, NLGN4X, THY1, S100A9, TPBG, GLDC, LZTS1, FCGBP, SUSD4, MMP12, TMPRSS4, FABP3, DUSP6, MX2, SLC45A2, ATP8B1, INHBA, PTH2R, APOA1, SCGB1D2, PROM1, POU3F2, CLEC4E, TAGLN, PON3, NMU, PCP4, F13A1, VNN2, CNN1, LCN2, LYZ, HOXA4, SST, TRIB2, TPX2, ALOX5AP, PLAC1, IGF1, RUNX3, CFTR, PRKAR2B, IDO1, PHACTR1, TMEM100, MFAP2, FABP6, BCAT1, MMP10, CRABP1, SPRY2, VAV3, KCNMB2, MSX1, SDC2, HOXC4, TSPAN1, S100A8, CXCL8, TCL1B, INA, SYNE2, TMEM176B, FHL1, PLS1, CXCL1, EGLN3, COL11A1, UPK1B, CFH, PIGR, IL11, NPTX2, COL10A1, THBS2

Column: 1752-0509-7-14-S2.xls-mRNA_lists-F11
Genes (99): SFRP4, PTX3, LIPA, SLPI, STXBP6, HP, IL6, PCK1, BCAT1, SULT1C2, PDGFD, JUNB, DMBT1, CXCL3, EPYC, PLSCR4, LCN2, BNC1, KCNJ16, GPRC5C, CXCL1, KCNMB4, PHACTR1, FOSB, EDIL3, HTR3A, NOX4, PRUNE2, ECM2, DUSP6, PLA2G4A, PROM1, ETV4, PAEP, MUC1, MMP13, PI3, CD200, B3GNT3, SPRY2, ATF3, CLGN, GALNT14, AREG, EGR1, COMP, MMD, COL13A1, CLDN10, C7, GATM, S100A8, EGR3, ETV5, ANXA13, NTS, ASPN, FOXA2, RNASE4, HOXD1, CA8, CCL20, NPAS2, PIGR, CYBRD1, TMPRSS4, ITM2A, GSTM3, S100A2, PHLDA2, MMP10, MUC16, IGF2, SPARCL1, HPR, CXCL8, PTH2R, S100A9, IER3, CXCL2, GPRC5A, CAPN6, SERPINI2, AGR2, NPY, TMEM100, OVGP1, MMP1, FOS, SOSTDC1, TCF21, TMEM255A, FZD5, IGFBP2, SST, WNT7A, SPRY4, CFTR, OGN

Column: 1752-0509-7-14-S2.xls-mRNA_lists-F12
Genes (86): PLAAT3, PIGR, PROM1, STEAP1, PAEP, DDC, MAL, CYP4B1, CD2, CHST1, ANXA13, GLDC, SMARCD3, CXCL13, GZMK, CA12, PDZK1IP1, EYA4, SERPINA3, CD163, KCTD14, MT1G, KRT23, QPCT, MEOX1, RGS1, CYBB, OVGP1, TSPAN2, MT1E, LTB, CCL5, LAMA3, COL9A1, CDH6, OXCT1, TUSC3, MS4A4A, SCEL, HSPA4L, POU2AF1, SLC44A4, CLDN16, GPR183, ADGRG2, CXCL12, DCN, CLDN6, EVI2B, RLN2, ERBB4, CD53, PTH2R, GPX3, OBP2A, CBR3, CRABP1, FCGR2B, LEF1, C1QB, CLDN10, CXCL9, SLC5A1, NOX4, ADAMDEC1, SRGN, PTN, PNOC, ZIC1, TFF3, NEFH, HP, MS4A6A, SCG5, BBOX1, C7, MYOM2, PTPRC, LYZ, WNT7A, C1QA, HPR, SYBU, IGF2, ELAPOR1, AGR2

Column: 1752-0509-7-14-S2.xls-mRNA_lists-F13
Genes (124): SLPI, CYP3A5, CAPN9, HOXB7, GPX3, TCEAL2, SOX9, FABP6, MFAP5, H2AC8, CHP2, SOX11, KIF20A, TFF3, SLC6A12, POSTN, NR4A2, MMP10, CDK6, CFTR, MAL, QPCT, HOXB6, NELL2, SERPINE2, BCAT1, EGLN3, CACNA2D1, TMPRSS4, PSAT1, NDP, SCGB1D1, PDE9A, CCN6, PRPH2, ASRGL1, KRT23, IGF1, PON3, CA8, MMP7, DEFB1, DDC, SCGB1D2, RAMP1, CENPF, XBP1, IL1R2, TMEM100, SCGB2A2, SULF1, SOSTDC1, DEPTOR, LACTB2, COLEC11, CRYAB, HOPX, SPAG4, CCKBR, KCNJ16, ZBTB16, FBLN5, TSPAN8, KLK11, KLK6, CDH6, PTPN13, EGR1, GCNT3, UPK1B, NIBAN1, S100A1, TNNC1, LGR5, PLAC1, GABRE, TSPAN1, WNT2, CCNA1, IRS2, SERPINI2, BMP7, SLC35D1, TWIST1, SMPX, SLC6A15, GSTM3, CDH18, SCG5, PCP4, IGF2BP2, MPZL2, CHST4, CSTA, SATB1, TKTL1, LPL, AKT3, COL11A1, ELAPOR1, GJB1, EMX2, FBN2, TSPAN12, COL9A1, ANOS1, GATA6, AKR1C3, CELF2, IFIT1, SCGB2A1, KLK12, ANXA13, FABP3, PTN, TSPAN7, HOXB8, DLGAP1, TRPS1, APOA1, PRSS1, ST3GAL6, SERPINA5, MSX1

Column: 1752-0509-7-14-S1.xls-Joint-mRNA
Caption: clearest relation with the tissue of origin in the integrated analysis, that is F **1**  Additional file 1Key molecules of melanoma identified using the FA based joint and separate analysis for NCI datasets. This.xls file has two sheets.The first one, named Joint, listed the molecules identified using the FA based integrated method (joint analysis). All the molecules are identified as a whole, but divided into three groups with the headers mRNA, miRNA and protein, respectively, in this sheet. The second sheet, named Separate, includes the molecules identified using the separate method. Each column represents one set of molecules resulted from one single omic dataset  Click here for file
Genes (143): TSPAN8, HLA-DRA, ROPN1B, GREB1, ALDH1A1, PRR15, TRIB2, LAMA1, QPCT, GPR143, MITF, ITIH5, SPP1, NFATC2, COL5A1, EHF, DAAM2, RHOJ, GIMAP2, PDPN, RAB38, RIPOR2, PRAME, TM4SF18, NPR3, ST6GAL1, KRT7, MAGEA8, GJB1, DLL3, PMEL, TSPAN7, TRIM63, TNFRSF19, MIA, ADAM23, ACOT4, BEST1, CD200, SGCD, ABCC3, MAGEA4, GAS7, NSG1, ST3GAL6, SCNN1A, BCHE, FMN2, FOXQ1, CHST15, LOXL1, GNG7, PRTFDC1, GPM6B, PDE4B, MAGEA1, CSPG4, MALL, HLA-DPB1, A2M, CELF2, RFLNA, CYP1B1, DYNC1I1, PRKCB, INHBB, CDH19, C6orf132, AGR2, EDIL3, TENM2, FBP1, CAPN3, CYP27A1, FAM78A, LSAMP, SOX10, MAGEA12, CT45A3, FGFBP2, PPARGC1A, HMCN1, DCT, ST8SIA1, NMU, NDN, S100B, HAS2, TRPV2, EDNRB, MAGEA2B, PBX1, PITX1, GPNMB, BDKRB1, KLK10, OCA2, TAFA5, MEST, TMEM45B, CDC50B, PDGFRB, UGT2B7, ACP5, FCGR2A, FABP7, PAX3, SFRP1, FCRLA, KCNK1, PHACTR1, P2RX7, FGF13, GJA1, G0S2, SORBS1, TACSTD2, FOXG1, FSTL5, LINGO1, GJB2, OLIG1, EDN1, ACSL5, C10orf90, CSAG2, EXTL1, NR0B1, CLDN14, HLA-DPA1, ST6GALNAC3, BCL2A1, TP53TG3, SNCA, ROPN1, LZTS1, CLIC3, ALDH3A1, CST6, STC2, TYRP1, PLAC8, S100A1

Column: 1752-0509-7-14-S1.xls-Joint-protein
Genes (27): CTTN, KRT8, PRSS8, CD46, MCC, KRT19, HSPD1, FN1, EP300, GSK3B, CTNNB1, IRF9, CDH2, PARP1, VIL1, ESR1, TYR, KRT7, KRT18, AKAP8, ANXA2, CDK5, MAPK1, TP53, KRT20, NCAM1, CDH1

Column: 1752-0509-7-14-S1.xls-Separate-mRNA
Genes (173): G0S2, ALDH3A1, ABCC3, EDIL3, C6orf132, CELF2, PRTFDC1, LINGO1, SOX10, MALL, PLEKHA6, HMCN1, PBX1, SEMA5A, GJB2, CAPN3, CLU, TRIB2, ZNF469, MEST, CSAG3, SNCA, LCN2, STEAP2, UGT2B7, TYRP1, LSAMP, MAGEA1, SPP1, GPM6B, FAM78A, HLA-DQB1, ITIH5, RRAGD, CSPG4, ALDH1A1, CDH11, NMU, KCNK1, PPARGC1A, TSPAN8, PITX1, NDN, CSAG2, CTAG1A, S100B, P2RX7, SORBS1, CD200, LAMA1, GJA1, NR0B1, PMEL, PDE4B, RIPOR2, PLAU, COL3A1, SFRP1, CT45A3, BDKRB1, GNG7, TP53TG3, NALF1, NHS, GALNT5, EDN1, NRCAM, MIA, C10orf90, SGCD, BMAL2, RAB38, CDH19, COL1A2, GPNMB, ROPN1, TNFRSF19, COL17A1, FOXQ1, OASL, ZIC1, ROPN1B, LZTS1, ST6GAL1, RFLNA, UGT2B11, HLA-DPA1, CA12, TMEM200A, GREB1, PPARG, TACSTD2, EXTL1, ALPK2, DYNC1I1, FCGR2A, PRR15, GAS7, GPR68, GIMAP2, AGR2, ADAM23, SERPINE1, TAFA5, MAGEA8, FMN2, DAAM2, PDGFRB, EDNRB, CLIC3, NFATC2, DLL3, ACSL5, FSTL5, BEST1, MITF, HLA-DRA, MAGEA12, CYP1B1, ACP5, ST3GAL6, OLIG1, FABP7, QPCT, PRAME, GPR143, S100A1, PAX3, MAGEA2B, TSPAN7, TMEM45B, ST6GALNAC2, SCNN1A, PDPN, ST8SIA1, VSNL1, TRIM63, MGP, ST6GALNAC3, GJB1, HLA-DPB1, HAS2, BCL2A1, NSG1, EHF, BCHE, TENM2, RHOJ, FBP1, OCA2, CST6, FLNC, PLAC8, MAGEA4, TRPV2, CYP27A1, VGLL3, BDKRB2, LOXL1, SP5, IGFBP4, FCRLA, PHACTR1, COL5A1, FGF13, FGFBP2, SLCO1B3, A2M, LIPG, KLK10, CHST15, DCT, TMC5
